Paper: PMC9440381
Source: Rummagene, which extracts columns of genes from supplementary tables. Genes are given as human symbols even where the study used another organism, and not in the table's order.

Column: main.nxml--subnetwork
Caption: indicate the GYPC-encoding gene that showed the best discrimination ability as measured using AUC (**Table 1**)  Genes comprising the nine subnetworks that include the differentially regulated edgesENSG00000132005ACTBB2MPRKACASLC9A1WWP2CHMP5MAP1SENSG00000140932S100A9SYVN1ABL1S100A12GANABARMH3ENSG00000186660VN1R82PPUM1QSER1FTLENSG00000136732SLC25A39UBXN6FBXO7FKBP8ENSG00000119203FCGR3BEIF4E2ENSG00000090382AL135901.1ENSG00000082996CTSSENSG00000119922IFIT3ENSG00000156508RPL15
Genes (25): B2M, FTL, ABL1, FCGR3B, EIF4E2, SYVN1, S100A9, RPL15, S100A12, GANAB, WWP2, SLC9A1, PUM1, FKBP8, SLC25A39, PRKACA, CTSS, ARMH3, FBXO7, ACTB, MAP1S, IFIT3, UBXN6, CHMP5, QSER1

Column: main.nxml--gene_ID
Genes (34): EEF1A1, IFIT2, LYZ, PRKACA, CHMP5, SLC25A39, SYVN1, FCGR3B, RFX1, MAP1S, FTL, RPL15, FKBP8, CTSS, CMTM2, FBXO7, ARMH3, EIF4E2, IFIT3, GANAB, UBXN6, WWP2, S100A12, ACTB, S100A9, QSER1, RNF13, SLC9A1, ABL1, B2M, GYPC, PUM1, CPSF3, ZFP91
